Paper: PMC6313867
Gene lists read by software from the paper's tables and supplementary files (Rummagene). Names were converted to human gene symbols, whatever the organism studied; row order is not kept.

Column: proteomes-06-00035-s001.xlsx-S2_Downstream_from_FMRP-Unnamed_0
Caption: Click here for additional data file
Genes (150): ARVCF, CASKIN1, SPTB, HSPA5, FECH, CLTC, DDX1, SYNJ1, MECP2, PURA, CDK5, PABPC1, RPLP2, RTCB, SORBS2, KLC1, SYNGAP1, CKB, FXR1, HK1, LMNA, PAK1, APP, APEX1, SYNCRIP, RPL31, DNAJC6, NOS1, HNRNPC, GNAZ, CPSF6, CTTN, TXN, CORO1C, DLG2, FLOT2, SERBP1, RANGAP1, OGT, PARK7, TUBB3, GAPDH, ZFR, PRKCB, PPP3CA, DBN1, H2AX, SF3B3, SDHA, PTPRA, PTBP2, DLGAP3, DNM1, CAMK2B, PRKAR2B, BASP1, SHANK1, HNRNPL, CAND1, RPS19, GPRIN1, DLG3, ATP6V1F, HP1BP3, FAM120A, RBM14, GORASP2, RPS16, MSN, HAP1, MACROH2A1, SPTAN1, OGDH, FLNA, GNAO1, MYH9, HNRNPM, EPB41L2, NUCLEOLIN, CCAR2, VCL, STX1B, UBA1, ILF3, PSPC1, SYT6, YWHAH, RASGRF2, RPL7A, TJP1, ANXA2, PFN1, SEPTIN9, RALY, AP1B1, ABI1, LASP1, CAMK2D, KHSRP, HNRNPK, FLNB, LMNB1, RPL3, GRB2, PTPRZ1, EIF3A, HNRNPA2B1, ANLN, ITSN1, LRPAP1, DMXL2, SNAP91, MAP1A, G3BP2, UQCRC1, SET, ACTN4, DPYSL2, SSB, HNRNPU, BAIAP2, CTNNB1, PHB2, SOD2, BRSK1, STRN, AMPH, VIM, TH, PDE2A, GAP43, SPTBN1, KHDRBS3, CAMK2G, GFAP, CRMP1, MATR3, FLOT1, ATP2B4, DDX17, FMR1, TPR, PLCB1, STXBP1, STX1A, YWHAZ, GJA1, TRIM28, MAP2, SFPQ

Column: proteomes-06-00035-s001.xlsx-S3_Downstream_from_mTOR-Symbol
Caption: Click here for additional data file
Genes (99): SET, PRKCB, EIF3A, FLNB, SPTAN1, CLU, CDC37, PARK7, SPTBN1, HSPA5, SORBS2, RPLP2, ILF3, FAM120A, STXBP1, NUCLEOLIN, SDHA, H2AX, VIM, RPL10A, STX1A, PDIA6, PDIA3, DNM1, HNRNPK, PTBP2, SLC1A2, HNRNPL, APP, NACA, RALY, PLCB1, SYNCRIP, FXR1, SYNGAP1, VCL, WDR1, IDH2, HNRNPM, LAMC1, DDX1, DMXL2, MYH11, CTTN, CAND1, NPM1, DDX17, LANCL2, RPL6, TLN1, ANXA2, CCAR2, DCLK1, GRB2, ACTN4, ADAM22, PHB1, HNRNPC, FLNA, HNRNPU, PKM, GJA1, ANLN, BAIAP2, STX1B, WDR13, YWHAH, RPS16, PABPC1, EIF2S1, SFPQ, LMNA, DBN1, TJP1, PURA, NOP56, GFAP, PAK1, COPB1, RPL7, CLTC, DLGAP3, RPL31, CORO1C, GPI, MYH9, RPS2, PTPRZ1, YWHAZ, RTCB, TMED10, CDK5, SNAP47, CACNA2D1, GAPDH, TUFM, LARP1, MATR3, LRPAP1

Column: proteomes-06-00035-s001.xlsx-S4_Morphology_of_Neurons-Symbol
Caption: Click here for additional data file
Genes (62): PAK1, STX1B, SPARCL1, SLC17A7, SLC4A3, MAP1A, PNPLA6, CHMP4B, CADPS2, MAP2, SHANK1, PARK7, PURA, GAP43, GJA1, APP, PLP1, CDK5, PPP3CA, SLC17A6, SLC1A2, LAMB2, ITSN1, CRMP1, NOS1, KLC1, HNRNPA2B1, SOD2, HSPG2, PHB2, SORBS2, MECP2, GFAP, VIM, GPM6B, SYNGAP1, DCLK1, NFASC, SNAP91, LMNB1, DNM1, PLXNA4, SYNCRIP, SLC12A5, STX1A, LAMC1, CKB, OGT, SNTA1, PTPRA, DBN1, BAIAP2, LRPAP1, CAMK4, CNP, PLCB1, FLNA, SRCIN1, PFN1, SNCG, DLG3, LMNA

Column: proteomes-06-00035.nxml--Master_Regulator
Caption: key regulators predicted to be upstream of proteins regulated by G-CSF as shown in **Table 2**  Predicted upstream regulators of G-CSF affected proteins. Data from Ingenuity Pathway Analysis predicting the regulator genes with the greatest influence on significantly regulated proteins from animals treated with daily G-CSFFMR1MMP9CDK5SLC6A3EGR1
Genes (5): MMP9, CDK5, FMR1, EGR1, SLC6A3
